Gene lists read by software from the paper's tables and supplementary files (Rummagene). Names were converted to human gene symbols, whatever the organism studied; row order is not kept.

Genes (7): ELK1, ELK4, NEUROD1, TWIST2, THAP11, NEUROD2, TWIST1
Column: 541.pdf-7-Unnamed_0

Genes (5): HDAC1, HDAC3, HDAC4, SIN3B, MYT1L
Column: 541.pdf-9-Unnamed_0

Paper: PMC10234307
